Gene lists read by software from the paper's tables and supplementary files (Rummagene). Names were converted to human gene symbols, whatever the organism studied; row order is not kept.

Genes (5): SGSM3 NDUFB6 HR TPR AQP1
Column: cln-68-10-1305.nxml--Time
Caption: ventilatory variables during emergence were within 20% of the preoperative baseline, without apparent differences (**Table 3**)  Hemodynamic and ventilatory variables during emergence (N = 42)HRMAPCOCITPRETCO2

Paper: PMC3798610
